Gene lists read by software from the paper's tables and supplementary files (Rummagene). Names were converted to human gene symbols, whatever the organism studied; row order is not kept.

Genes (6): FABP3, PMP2, FABP9, FABP2, FABP4, FABP1
Column: v1.xml-Table_2-Subtype

Paper: PMC13598739
